Paper: PMC3102680
Source: Rummagene, which extracts columns of genes from supplementary tables. Genes are given as human symbols even where the study used another organism, and not in the table's order.

Column: pone.0020199.s011.xls-Sheet1-Gene_symbol
Caption: expressed at comparable levels in lung carcinomas irrespective of the status of KRAS mutations (**Table S6**)  The expression levels of bonafide MAPK targets and MAP kinases in lung adenocarcinomas with and without KRAS mutations. The relative expression levels of bonafied MAPK targets and MAP kinases are shown by comparing lung adeoncarcinomas with (n = 12) and without (n = 84) KRAS mutations to normal tissues (n = 5). This data is derived from Agilent Homo sapiens 21.6K custom array, the data values were corrected for background and normalized, and the data was deposited on NCBI's GEO oligo microarray database (Data series GSE11969). Upon comparisons, proteins showing up- and down-regulated levels are highlighted in red and green colors, respectively.(XLS)  Click here for additional data file
Genes (13): LMNA, MAPK9, MAPK3, MAPK8, MAPK13, CTTN, MAPK14, MAPK10, KRAS, MAPK11, NELFB, LMO7, MAPK1

Column: pone.0020199.s007.xls-NetworKIN_analysis-Substrate_Gene_Symbol
Caption: contextual factors [20]–[22]. The site-specific upstream kinases of regulated phosphorylation events identified by NetworKIN (**Table S2**)  The list of site specific upstream kinases of regulated phosphorylation events predicted by NetworKIN. The regulated phosphorylated peptides identified in the cases of 3KTR or A549 or H322 or H1299 vs 3KT were subjected to NetworKIN analysis. List of site specific upstream kinases predicted by NetworKIN analysis are shown in this table. For each regulated peptide, Swiss-Prot accession number of the protein, phosphorylation site, upstream kinase family, kinase ID, kinase symbol, NetPhorest posterior probability, String score, NetworKIN score of the kinase, are shown.(XLS)  Click here for additional data file
Genes (280): PHF6, XRN2, MICAL1, SRSF9, VIM, BCLAF1, NRDC, CDC23, MYEF2, IFI16, SSB, PPAN, RNF213, SERBP1, LMO7, LMNA, BBX, C1orf35, MAPK1, YES1, GTF3C2, TJP3, SAMHD1, SH2D4A, CTPS1, ATP13A3, PPP1R18, PSMD2, DBN1, PNN, BICC1, SKIC2, ZMYND8, ZNRF2, KRT6A, MID1, EPN1, MYO5A, CANX, SRRM1, WDR77, EIF4G3, DCX, ZYX, EHBP1, SEC31A, RBM10, SCAF11, SRSF2, AHNAK, RAD50, EGFR, IRF2BP2, RBM15, DYRK1B, KRT5, ACLY, TRIP10, MAP1B, SLC38A1, TPX2, BRD8, DOCK5, RRP1B, ST13, EIF5B, CDC5L, FLNB, STUB1, IK, UBR5, ZNF185, WRNIP1, ALS2, MDC1, HSPB1, GATAD2A, PCYT1B, SH2D3A, KIF23, HTATSF1, BICD2, ACIN1, SCAMP3, ACSS2, YAP1, PDLIM2, CDK16, NAP1L1, CDK13, MYH10, RBM14, API5, SORBS3, WNK1, TBC1D10A, PKN1, SPIRE1, DNAJC5B, MARCKS, SRSF5, MARK2, MYO9B, PLEKHA5, MLLT1, AJUBA, DLGAP4, NEDD4L, KLC1, THRAP3, ALDOA, PUM2, KHDRBS1, ITGB4, SMARCC2, RPS6, ANXA2, PLEC, MYO15A, RAI14, SRSF6, NPM1, ABI1, LUZP1, STK3, LAD1, CLASP1, ANLN, CDK11A, CD44, HSF1, PAICS, EIF4B, ZC3HC1, EPHA2, TRA2A, SRRM2, SNRNP70, FDPS, TP53BP2, CAV1, KIFC2, TPD52L2, DNM1L, MKI67, EEF1D, HSP90AA1, RPLP2, USP14, KCTD12, PRP4K, RBM17, EIF3J, SAFB, PRRC2A, GPRC5A, DYNC1I2, PALM2AKAP2, RRP12, MATR3, NSFL1C, SQSTM1, OGFR, JPT1, NUMA1, SLC4A7, CCDC6, GPN1, DDB2, RPL4, CNOT12, WAPL, RBM39, SIN3A, RCC1, TJP2, PXN, TPI1, MFAP1, PTPN12, RRM2, ARHGAP1, EPS15, PAK4, ITPRID2, AKAP12, ATXN2L, HNRNPH1, JUP, MCM2, DST, BSCL2, RUFY2, CTTN, ARK2N, ARFGAP2, BAIAP2L1, MICAL3, SLC38A3, CTNNA1, LYN, PGRMC1, MACF1, TNFSF13B, ACACA, TBC1D5, PRKD2, CARHSP1, NUCLEOLIN, OXSR1, PRPSAP2, PGK1, ABLIM1, STK39, NSUN2, H1-5, OCLN, ABCF1, EPS8L2, PAK2, EPB41L1, PTGES3, NELFB, PGM1, XRCC1, MYH9, PDIA6, ZC3H3, NOLC1, SMARCC1, CDK3, MAP2K2, BAG6, PACSIN3, GCFC2, ZRANB2, RTN4, TP53BP1, SMC4, XPC, RTN1, GPS1, CDC42EP4, MIA2, TMPO, NOP56, STMN1, HIRIP3, PKN2, PKP3, LRRFIP2, SASH1, PKM, MYBBP1A, IRF3, FERMT1, SRRT, TRIP12, TRIP6, MICALL1, PDHA1, DKC1, TBC1D15, NUCKS1, COL17A1, RSL1D1, BFSP1, HUWE1, CAST, UBAP2L, TJP1, HDGF, GOLGA5, PRKAR1A, SPTBN1, TCEA1, SPAG9, CLN3, SIPA1L1, PRCC

Column: pone.0020199.s007.xls-NetworKIN_analysis-Kinase_Gene_Symbol
Genes (72): PRKAA2, MAPK13, MAP2K6, PAK5, PRKAA1, NEK2, GSK3B, CSNK2A1, STK11, PRKDC, DMPK, STK24, PRKCZ, PRKCG, CSNK2A2, MAPK11, TLK1, MAPK3, MAPK7, EPHA3, CSNK1E, MAP2K3, KIT, MAP2K4, PRKCA, ATM, TNIK, PRKD1, MAP4K4, CLK1, AKT2, CDK5, PRKACA, PRKCD, AKT1, IGF1R, EPHA7, MOK, CAMK2A, EPHA4, CDK2, MAPK10, AURKA, ACVR2B, CDK4, CDK6, CSNK1A1, MAPK9, STK3, MAPKAPK3, CLK2, CSNK1D, PRKCQ, MAPKAPK2, RPS6KB1, GSK3A, CSF1R, PRKCI, MAPKAPK5, PAK4, AURKB, INSR, SGK1, MAPK14, MAPK1, TGFBR2, PRKACB, MAPK8, PAK2, PIM2, PAK3, CAMK2G

Column: pone.0020199.s009.xls-Sheet1-Gene
Caption: identified 52 proteins that were differentially phosphorylated at 77 sites in HBECs upon Ras-transformation (**Table S4**)  The oncogenic Ras-regulated phosphorylation events were identified in 3KTR and their status is shown in NSCLC cells. The regulated phosphorylation events in HBECs upon oncogenic Ras-transformation (3KTR vs 3KT) are shown in Log2 scale. The relative levels of these phosphorylation events in NSCLC cells (A549 or H322 or H1299 vs 3KT) in relation to 3KT are shown. The regulated phosphosites were listed as proline-directed, basophilic, acidophilic and others. The relative phosphorylation levels with 2-fold increase or decrease are indicated by bold font. Few peptides were not quantified by IDEAL-Q and such peptides were indicated as NaN, -9999, and 9999. In the case of 3KTR vs 3KT, if the peptide was not identified in both cell lines or identified in 3KTR only or identified in 3KT only then they were indicated as NaN, 9999 and -9999, respectively. The protein symbol, full name, and Swiss-Port database protein accession number corresponding to each phosphopeptide, along with phosphorylated residue location, and NetworKIN assessment of upstream kinases are shown. In the table, (A) indicates peptides listed here only when they regulated in 3KTR in relation to 3KT with exception for MAPK1 T185, MAPK3 Y204 and MAPK14 Y182 peptides. (B) indicates MEK1/2 kinases were not covered by NetworKIN. (C) indicates MAP kinases are listed for the regulated sites according to the NetworKIN specificity. (I) indicates isoform.(XLS)  Click here for additional data file
Genes (53): BAG6, TJAP1, MCM2, LSM14A, LRWD1, KRT6A, RAP1GAP, MAP4, CNOT12, PDLIM2, PALLD, TMPO, JPT1, DSP, ABI1, STUB1, MAPK14, NELFB, KCNT2, UBAP2L, EPN1, TMEM40, AHNAK, SRRM2, NUFIP2, KRT5, SAMHD1, NUCLEOLIN, BCLAF1, ACACA, PAK4, BRD8, SIPA1L1, LMO7, API5, RCC1, MAPK1, WRNIP1, LARP7, SEC31A, LMNA, CTTN, ZC3H13, PPP1R13L, RP1, SRRM1, PNN, MICAL1, AKAP12, STRIP1, IFI16, MAPK3, ZRANB2
